Paper: PMC10937711
Source: Rummagene, which extracts columns of genes from supplementary tables. Genes are given as human symbols even where the study used another organism, and not in the table's order.

Column: 41419_2024_6595_MOESM1_ESM.docx-0-A
Genes (25): AMOT, AMOTL1, BABAM2, BMP2K, BRCC3, DDI2, HLTF, KIF1A, MPDZ, NF2, NUP35, NUP54, NUP58, PARP1, PARP14, PARP9, PATJ, RNF114, RNF166, SCRN1, SNX3, TJP1, TNKS, TNKS2, UBB

Column: 41419_2024_6595_MOESM1_ESM.docx-0-B
Genes (25): ACP2, APOC2, AQP1, ARMC10, BOLL, C11orf24, CACNG5, CCDC85A, CGA, CHD1L, CLEC4E, DEFB136, EVA1B, LTBR, PARP11, PARP12, PLPP4, PLPPR1, RNF166, TIPARP, TMEM192, TNFAIP3, TNFAIP6, TNFRSF13B, XAF1
